Paper: PMC5895441
Gene lists read by software from the paper's tables and supplementary files (Rummagene). Names were converted to human gene symbols, whatever the organism studied; row order is not kept.

Column: 1701799_TableS5.xlsx-missense-Hugo_Symbol
Caption: http://advances.sciencemag.org/cgi/content/full/4/4/e1701799/DC1
Genes (67): TBL1XR1, PRCP, CACNA1D, PLOD3, MYH3, COL12A1, MAPK8IP3, KMT2C, SETD2, CTNNB1, LIMK1, PIK3R2, GABRA1, XPNPEP2, HADHA, IGSF5, CREBBP, CACNA1E, CACNA1C, PPM1B, TAOK3, APC2, CACNA2D1, COL27A1, GUCY1A1, FGF2, ADCY5, ITGB3, RYR1, MAP4K1, LLGL1, GRIN2B, NF1, ATP1A4, GRK3, KMT5B, PSEN1, ITGA2B, ITGA8, PPP5C, RPS6KA1, MYH10, MAPK8IP1, PPP2R1B, RUVBL1, SLC6A1, GNAO1, CACNA1H, FGD3, PRKCA, DOCK1, PDGFRB, CACNA1G, ELK1, PTPN7, PTEN, ITGAV, SLC6A13, MYH9, IQGAP3, CAMK2A, NTRK2, GRM7, MAPK13, CASK, TCF7L1, GNAS

Column: 1701799_TableS5.xlsx-LGD-Hugo_Symbol
Caption: http://advances.sciencemag.org/cgi/content/full/4/4/e1701799/DC1
Genes (32): AMOTL1, PER2, DVL3, KMT2A, NCKAP1, ADCY9, MYH10, IQGAP2, SETD1B, FBXW11, LRP6, DOT1L, WNT7B, WNT9A, ATP1B1, SLC38A3, TCF7L2, CTNNB1, SHANK2, ASH1L, GRIN2B, KMT2E, SETD2, KMT2C, GRM5, CHD8, SLC7A7, RPS6KA3, MYH2, VAV3, TBL1XR1, NF1

Column: 1701799_TableS6.xlsx-hit_genes-Hugo_Symbol
Caption: http://advances.sciencemag.org/cgi/content/full/4/4/e1701799/DC1
Genes (92): LRP6, LIMK1, CAMK2A, XPNPEP2, RYR1, GNAS, MAPK8IP3, CHD8, MYH2, MAPK13, SHANK2, CACNA1G, MYH3, DOCK1, TCF7L2, GRM7, DVL3, MAP4K1, NCKAP1, GRIN2B, PER2, TCF7L1, MAPK8IP1, PIK3R2, CACNA1H, ITGB3, COL27A1, GRM5, PDGFRB, FGF2, IQGAP2, ASH1L, ITGA8, FBXW11, RPS6KA1, RPS6KA3, HADHA, ADCY5, IQGAP3, SLC38A3, GNAO1, ATP1A4, PLOD3, MYH9, PPP2R1B, VAV3, PRCP, GUCY1A1, CREBBP, DOT1L, ELK1, SETD2, GABRA1, ATP1B1, IGSF5, SLC6A1, APC2, TBL1XR1, ITGA2B, NF1, FGD3, PTPN7, GRK3, WNT9A, CACNA1E, AMOTL1, CACNA1C, COL12A1, NTRK2, PRKCA, RUVBL1, WNT7B, CACNA2D1, CASK, CACNA1D, TAOK3, KMT2E, SETD1B, KMT2C, PPP5C, KMT2A, SLC7A7, PSEN1, CTNNB1, PTEN, PPM1B, LLGL1, ITGAV, ADCY9, MYH10, KMT5B, SLC6A13

Column: 1701799_TableS4.xlsx-SSC_probands-effectGene
Caption: http://advances.sciencemag.org/cgi/content/full/4/4/e1701799/DC1
Genes (1370): CMAS, CENPI, ZNF175, IL20RB, WNT9A, MYBBP1A, ZBTB45, CCNB3, DNMT3A, SLC41A3, MST1R, TLE3, TIFA, HADHA, SLC67A1, ZNF644, MIB1, CELA1, SLC22A24, SPINK5, PLOD3, AGAP2, C3orf38, ABI3BP, PCSK9, CNOT3, ASXL1, MROH5, GPCPD1, IL3, APLF, ADAP1, CHRNB1, TAS2R10, GDPD5, ADGRL1, DENND10, VSIG4, PLEKHA8, ASPM, ABCB6, COG4, NEDD9, PCNX1, RIMS1, SEC22C, ZFP69, HMGXB3, DOCK2, CHST2, TNRC6B, LCN10, CASK, CLEC4A, JCAD, PROM1, LAMTOR5, ELK1, ZNF598, TRIM46, TUBGCP5, DDI2, RFX2, FAP, ACE, TBC1D31, SP7, ALDH18A1, UBE3C, HSPA6, PPP2R1B, DOT1L, TANC2, MMP3, SETD2, PAPOLA, TMEM41A, ZC3H12B, KMT2E, RNF6, ZNF219, CYP3A43, VPS39, COL4A3, DNAH11, IQCH, COL6A6, VPS13B, CRYBG3, SYNGAP1, POU3F1, TBX22, TNRC6C, IL20RA, NTNG1, PTGES, COL5A3, CHD2, ZNF831, KALRN, DLL1, PPFIA1, AMOTL1, NMT1, NAXD, TAS2R3, DYNAP, PIK3R2, ZNF614, RPS6KA1, DUS1L, LARP4B, L3MBTL1, OR6N2, TTC21A, NR3C2, GUCY1A1, SPIDR, MYH9, RNPEPL1, GAB3, PAEP, FAT2, CSTF2T, FAF2, TBC1D23, RBM8A, MTF2, DCAF4L1, ZNF860, GSAP, ROS1, ASH1L, GAS2L2, LRP6, SMG6, NF1, ANKFN1, TBL1XR1, CPLANE1, CISH, GRHL3, GREB1L, DLK1, TLR8, AHDC1, ZNF213, ZBTB41, MBD5, AKAP9, CAMK2A, ACRBP, BNIP1, IFNA10, HDHD2, CACNA2D1, DNAJC13, ROBO4, IKBIP, RABGGTA, FBXO11, PTPRF, ZNF460, ZNF335, RYR2, CEP350, MAB21L3, TCF3, HECTD1, SRPRA, LIN54, AFG2A, SUFU, TM9SF2, SCN4A, ZMYND11, HTATIP2, TEKT1, SLC5A8, MSANTD3, MCAM, DCDC1, KLRD1, ARMC9, CRACDL, ABCB1, ITGA3, STIL, PCDHA13, TYW5, TLE4, FOXP3, GNAO1, CSMD3, LCA5, PCDH15, NLRC4, ERCC6L, MRTFA, DOCK1, HEXIM1, AMZ1, PRSS38, SPAG9, NFKBIL1, AFM, GDPD4, SCNN1D, AKNA, SLC17A3, COL4A4, KIAA0319, SPEG, RPGRIP1L, APBB1, SLC25A39, PTEN, RGN, SRRM2, ELAVL2, FBN1, MED26, CUL3, USP45, CIC, ABR, MAPK8IP3, KRT80, IDO2, TIMCC, UNC13B, CNOT1, SORBS1, ZNF99, TNPO3, SFPQ, STK36, HOXD1, MAPK8IP1, LTK, TCF7L2, GNAS, NIBAN2, WDFY4, ECSIT, LAMP3, DENND4B, FAM194C, RRP8, NUDCD1, ABCC4, LIMK1, B4GALNT1, NLGN3, TSR2, RPF1, NOTCH1, DDR2, SLC38A3, TPK1, NUDT4, ARX, CXCR6, LRG1, GPR179, TMEM62, AHI1, CACNA1H, LAMC1, NCOR2, GRIN2B, KMT2B, EID1, TPTE, EPHA10, ZNF786, SLC25A43, SLC16A5, PSD3, SORCS1, PCDHA4, ZFC3H1, CUL7, MGAT4C, FBXW9, MPHOSPH6, PPP2R5D, OR4C11, ZNF665, AMBRA1, KRT82, PEAR1, EFNA2, MTMR9, GPR174, SNAP91, PHACTR2, RIGI, TULP4, TMEM94, MBD4, MYH2, DNAH2, UQCRC2, CGGBP1, ZNF419, SLC6A1, ZNF490, ITGA2, SEC24A, OLFM3, CCAR2, RGS22, CIT, MKS1, RAD51, MLLT1, DNAJC4, KLK1, TRPV5, PDS5A, GRK3, NLRP11, RNF123, CPAMD8, PRKAA1, CAPN5, COL27A1, CDH13, OR5AC2, PBRM1, TRPM6, KCNMB4, DYTN, TET1, ZSCAN26, LLGL1, ACLY, ATP8B2, INPP5B, BCORL1, PLEKHG2, ESRP1, AGK, RIMS2, DOCK5, DMXL2, GIGYF2, ADNP, ATP10D, PCDHA2, LMO7, MED13L, YWHAB, PRUNE2, SEC16B, FAM161B, PHF21A, NUAK1, TMBIM6, FGD3, SNX29, JAK2, SAGE1, EHD2, SLC25A6, ITIH3, ADAMTS9, BAZ2B, NLRP3, BRD4, C10orf90, CTTNBP2, AKR1C2, NR4A2, GIMAP8, PDE6C, ADAMTS13, TDRD10, LRFN2, NLGN1, ADCY9, TRIO, LCE1B, TENT2, UNC45B, KDM5B, PASD1, MCCC2, GRAMD2A, TBCK, NFE2L3, N4BP1, PSG11, UBR4, TRAPPC8, ZRANB3, EPHB1, SETD1B, MAGEE1, HSPB2, TMTC1, ACACB, MEGF11, PLCG2, ZC3H4, PSMD12, NEB, CCDC66, EXD2, AREL1, YIPF5, HDLBP, CATSPERG, CFAP410, CSMD1, NECAB3, TRRAP, NAA40, STAM, SMAP2, WDFY3, WDR33, ZMYND8, ANGPTL4, EGFL6, CA3, POLR1G, SNX19, MYH3, KLB, THRAP3, ITGAV, PLEKHO1, SESN2, DICER1, CPT1C, PARD3B, SYNRG, PKN1, BLTP2, SEZ6L2, KIFC3, SRGAP3, GSE1, XPNPEP2, ERGIC1, PCNT, CC2D1A, KAT6A, MADD, LRCH4, CTNNB1, MANSC1, KDM6B, USP2, DAP3, ANK3, DEPDC7, ISLR2, PACS2, TRIM36, FRAS1, MYO7B, PCDH7, CUBN, RAD21L1, PHF19, SIDT2, KANK1, NAPRT, CASP8AP2, SPATA31F1, PGRMC1, NAV2, TSC2, TNFRSF8, USP18, ASL, NFIL3, MYO5B, SNAPC5, MYO1D, PPP6R2, RUVBL1, DNAH17, NACA, ENSA, DENND4A, FAM8A1, PLCD1, SH2B1, LRP4, GPR139, ADCY5, BST2, OTUD7A, KCNH8, RNF146, PAX5, HELZ2, BUB3, SLC16A7, MEGF6, PLEKHG4B, USP9X, DSCAM, CLCNKB, ATP1A4, APC2, SPECC1L, CACNA1D, PKNOX2, ZFPM2, NTN5, GBP6, ZNF44, CPD, NAGLU, GALNT18, ITGB3, MUC16, ADGRF3, ROCK1, AP3B2, RBPJL, CREBBP, KAT6B, DDX23, PNLIPRP2, SCUBE1, TLR10, FYCO1, OR10Z1, NRSN2, ATAD5, SEMA4G, BRWD1, DDIT3, CNTRL, RIPPLY1, GJA10, SPAG17, ATP11C, H3C8, TNIP3, SNW1, POGZ, ONECUT1, USP46, CHD3, TEFM, FOXP1, ARPP21, BICC1, PDIA2, RUNDC1, TAF6, JARID2, NOBOX, LMTK3, VKORC1L1, TMPRSS6, DCTN5, CUL5, MTCL3, CSDE1, BCL11A, COP1, DNAJB9, TUBGCP4, LRP1, NOTCH3, CABP7, KPRP, NINL, ECM2, WDR87, RPH3A, RNF38, DRC2, OPLAH, DGCR8, SLC35H1, PKD1, APOBR, MARK2, KIAA0232, MEMO1, HECTD4, NFASC, NFIB, TBR1, SLC12A9, STARD9, EPHB2, TOR1AIP2, ACHE, WAC, SEMA5A, PRAMEF1, SLC22A6, USP15, DCAF4L2, TM4SF19, SPATA13, MYH10, PRR23A, MYO5C, DDX24, IQGAP2, NSUN7, TATDN2, NID2, CCDC158, ZWILCH, C2orf42, ASAH2, GPR146, KRTAP9-3, VCP, CR1, C7orf57, CAT, HGS, KMT2A, SMC3, IGSF5, DNAJC6, SH2D3C, SLC6A8, TCF4, ACTRT3, SCP2, ZNF804B, PLD5, SVIL, NTN1, GYG2, ARVCF, TG, ITSN2, ENTR1, UBN2, KIAA0586, RGMA, KMT2C, AGAP1, PPP1R17, ABCA7, GRWD1, PLXNB3, MSH6, CROCC, WNT7B, PCSK2, PLXDC1, NLRX1, COLEC12, BEST3, SDC3, UBXN6, UTRN, IL17RA, MAP4K1, CNST, DSG3, ATP1A1, GRIK5, TUSC1, CNOT4, LAMA3, FNBP1L, CACNA1E, GLMN, MKI67, BTN1A1, RPS3A, ACSS1, AADACL2, DNAH9, WDR55, SMYD1, SAFB, PAQR4, MTMR8, FAM91A1, BMP15, TSHZ1, PTK7, ELAVL3, ZNF862, H2AZ2, SGSM3, FAM184B, PMS1, PLCB4, SLC8A3, LRP11, OR1D2, CACNA2D3, SCAMP2, CYP27C1, EEF1A2, ITGA8, LAMC3, OR2G3, RPTOR, GALNT17, ZC3H7B, TBC1D8B, PTPN13, NFIA, PLPP2, APAF1, FEZF2, NOLC1, FBXL6, FER1L5, GYS2, UGGT1, PTPN7, EIF4G1, CCDC22, DDX3X, SCARB2, UIMC1, PTPRK, CACNA1C, OSBPL8, DISC1, KAT2B, TOP3B, POU6F1, TNIK, AK5, POLN, HSD17B2, LRRFIP1, RBM12, ZNF853, DET1, EPRS1, HDGFL2, SPDYC, PGD, GPSM1, ARHGAP5, ZNF574, TMEM120A, TTC39A, TUBG1, ANK2, UTP25, FAM168B, ERV3-1, ABCC5, SLC26A5, PRIM1, ANKRD35, NTRK2, SLCO1C1, TROAP, ERICH3, CPA4, ESRRB, NBEAL1, INSR, TIPIN, BLK, BCL9L, SLC40A1, KIF21A, DSCAML1, USH2A, APOA5, KLHL28, OR4E2, EBAG9, ST14, PNPLA7, LRRC31, RBM3, FLG, EPHB6, MAPKBP1, SIK3, ITGA2B, PDSS2, FCRL6, AKAP4, CDK19, PTPRS, PSME4, NCAPD2, NCOA1, NCKAP1, A2M, DPP4, SLC9A1, MASP1, ACAD10, STAT1, MMP8, ECT2L, LRRC8B, F11, NDST4, TKTL2, SLC16A3, GAD1, ADAMTS18, RAB31, CELSR3, USP30, PHF7, VAV3, RCBTB1, CD72, LAMA1, ZNF462, PCDHB4, DMPK, PM20D1, CASKIN2, ATP4A, SPTBN1, ZBTB21, PRCP, CDHR5, NR2F1, CCDC126, TRPM1, ADPRM, CYP4F3, OPRL1, U2SURP, SHPRH, RFC5, MYB, SYT15, ZNF420, PRKAR1B, ARHGAP45, AFF4, TMPRSS2, PLXNB2, NAV3, PCDHB9, DOK3, OR2D2, CIPC, TNKS, CLASP1, POLR2M, TACO1, FAT1, PER2, EMC4, SV2B, ST3GAL3, POLD2, HERC2, PCTP, ATP1B1, ANKZF1, RANBP17, ZFYVE26, DISP1, DEAF1, TIAL1, RFX8, SP3, OBSCN, FBXO43, CELSR2, RPS6KA3, ZFYVE9, TNRC18, TLK2, ANO3, WDR45, RRAGC, IDUA, PGM3, ARHGAP30, SMG7, ZC3H11A, SLC22A11, TRIP11, SESN3, RIC1, TRPM3, STARD10, KLHL4, GALC, ABCA1, GAPVD1, CSRNP3, SPEN, PRX, TSNARE1, RO60, ADGRG5, COL12A1, LRRIQ1, SV2C, DMC1, NR2E3, ADAM33, CHD1, GATA4, ZNF423, ILF2, SRBD1, RPAP1, DVL3, SLC17A6, STRIP2, CENPA, SV2A, SLC7A7, TBC1D22B, OR5AR1, CTCF, PSMG4, PUS7, TRMO, RHPN2, JAKMIP1, SCN1A, ABCA2, ETFB, CHD4, HCN2, JAG1, BRF1, ATP10A, ANKRD11, BRF2, RYR1, IKZF2, FAT4, PCDH1, MUC5B, GPD1, CACNA1G, DXO, ADAMTSL1, PIAS4, ZBTB49, IL1R2, LRRCC1, NDUFA5, DPP6, C15orf62, PFKM, SCYL1, GCM2, SUCLG2, OR11L1, FAT3, MYO5A, GTF2IRD1, TCERG1L, MYO1E, PGAP6, TAOK3, INTS6, BCL2L11, KIF1A, HACE1, MRPL18, RANBP9, MMS22L, SUPT16H, RIN2, REXO1, RCOR2, SCN2A, DTNBP1, OR2K2, ZFP2, KATNAL2, SCUBE2, TSSK2, PDCD1, PHF3, MFSD12, KRT16, GABRA1, KMT5B, GOLGA3, XKR6, CEBPG, MAMLD1, PRKCE, KLHL17, MYH8, TUBA1A, XIRP1, RPRD1A, CAPN8, TCF7L1, TGM3, HCAR2, SLFN5, POLRMT, CEP135, PELI1, OR6C3, CAPN10, MED24, RP2, TASOR, CACNA2D2, PTGER3, SKIL, DBNL, MOV10, MAP3K5, FSHB, DDX20, RNF25, P2RX5, RARA, LZTR1, DNAH5, INIP, PPM1D, SLC34A3, KCNU1, PTGFRN, MED12L, THSD7A, CLCN7, ZFP64, ATG2B, LTBP1, TTLL2, CCL5, CAPRIN2, FGF2, SYT8, KNDC1, CHST5, SAXO6, SLC22A9, FAM47B, KATNIP, CAD, PDGFRB, ATP2B4, NBEA, HIGD2A, FOXK2, GMFG, AMY2B, GRM7, CLEC7A, ATP2B2, MTUS1, COL23A1, SBF1, PSEN1, PRKCA, LIG3, PHIP, AGO1, NHERF1, WDR4, TRAK1, DBR1, GLI3, BNIPL, PRR22, NEXMIF, GRM5, GPS1, RAB25, TDRD6, DNAJB13, OR2F2, VPS25, TJP3, ARHGEF17, EFCAB5, CEP170B, GNA11, MAGEA8, CENPP, GNPDA2, APCS, RALGAPA1, IFI44L, G6PC2, CNTN6, ANO5, ARHGAP15, MAPK13, AFAP1, TMEM39B, SETBP1, TNS1, FAAH2, TSPAN4, PLCG1, SREBF2, PXDNL, KRABD3, TTN, GRIN3B, POLR3B, ESS2, MINK1, RSBN1L, FBH1, FREM3, SLC9C1, PATE2, SRCAP, CEP295, USP29, FBXO10, CD151, ANKDD1A, GNL3L, SIN3A, FRYL, ZBED4, ETFBKMT, TRPM5, PRDM7, GNPTG, DCUN1D3, PKD1L3, HNRNPF, MDM2, DOCK4, C20orf96, RUNDC3B, NIN, EPB42, QTRT2, DHX29, UBR3, NEK10, NPFFR2, SLCO4A1, PTGR1, H2AC8, METTL26, YME1L1, CDON, DYRK1A, SLITRK5, SIN3B, MPI, NXPE4, PRPF18, ARHGEF11, UVSSA, DIP2C, VWCE, POM121C, BSPRY, ARHGEF10L, TRPM7, ACOX2, NSUN6, TMC4, MAP4, CNP, GOLGA5, SLX4, IQCC, GLRA2, SLC6A13, PDIA6, KCTD19, TRPV4, RTN4, DNHD1, POPDC2, IGLL5, GIGYF1, LRRK1, NFXL1, TRIP12, SERTAD2, INCENP, CDKL3, TET2, EFR3B, PFKL, BMP1, DDX60, CACNA1A, MTMR2, APEX2, RAI1, LRRC40, ZFHX3, NUP214, SMC6, LIPE, PINK1, CDH5, EIF3G, APOB, UAP1L1, ADGRV1, PRDX3, ZBED11, EIF3B, ERBB4, SLC30A5, SYNE1, ARNT, DOCK7, PHF2, SYT14, TREH, ARID1B, PDE8B, ZNF77, METTL23, EFR3A, COPZ1, KCND3, AGTRAP, L1CAM, SPMIP8, RNF208, HCN4, CERS6, SLC39A12, ZSWIM8, TAPBPL, RBMS3, KNCN, CPZ, ZNF559, UNC79, DIP2A, BRSK2, FRMD3, YTHDC1, PCOLCE, BRD1, FBXW11, OTOGL, SGSM1, ITGA11, OR2T10, TFEB, URB1, MCF2L2, NRAP, CCDC87, SYT7, POLQ, MANBA, COL25A1, ADAMTSL4, RAB2A, PDCD11, CCDC14, ALDH1L1, ATIC, THAP5, TSPYL5, PRKDC, TECTA, DIDO1, SELENOI, FARP1, PFKFB2, EGR3, IFT172, IRF2BPL, BRCA1, SNX5, CTNNA3, PPM1B, AOC3, SPG11, UBXN2A, PARP10, MSL2, SACS, SNRK, NUP133, MUC2, TOP1MT, ANO9, CYP1A2, SLC9C2, MYBPC1, CHD7, CIMIP4, CYP4F12, PTPRZ1, SETD1A, CDC42BPB, MTR, PITPNM3, MR1, CCDC171, ADGRB1, WNT5A, STAG3, PTAR1, ZBED2, TSPAN17, TMEM201, MFN1, MMP15, LTN1, ACP2, LAMB2, DST, NRXN1, UBE2K, CNTNAP4, CHSY1, SSRP1, STAG1, PRMT5, S100G, PPP5C, ADGRG4, BTBD9, MFRP, AMBP, RASSF1, JPH3, MDN1, EIF2AK2, PAFAH1B2, TERF2, ADGRF1, SHANK2, CHRND, EXOC3L1, CENATAC, TTC28, RETREG2, MPHOSPH8, L1TD1, NUP210, CCPG1, UBXN7, UNC80, POGLUT1, HLTF, IFI30, GON4L, DCAF12L1, AFAP1L2, GRAMD1B, DIS3L2, DAPK1, SPATA6L, IQGAP3, CHD8, YTHDC2, ATP1B2, TRIM17, PARP6

Column: 1701799_TableS4.xlsx-SSC_siblings-effectGene
Caption: http://advances.sciencemag.org/cgi/content/full/4/4/e1701799/DC1
Genes (908): TNN, PRR27, EQTN, ADD3, ABCA4, NOS1, CRKL, GRIA1, SLC30A6, CCNT2, NNMT, SETD5, SERPINC1, RETREG3, CCNG1, CBFA2T3, FUCA1, LRRC61, MADCAM1, KIRREL1, NSUN6, SPTBN4, TPTE, ZNF235, SNX29, OR4C11, LMTK2, PLXNB1, LTF, MYO6, KCP, PRR16, SKOR1, WFIKKN2, AGAP3, KRT83, DPEP2, SAMM50, CCR9, H3C8, DOCK1, NRK, NTRK2, APOBEC3F, APOL6, SLC39A9, ZNF560, SPINDOC, SLC5A9, REDIC1, ATP1B4, NCOR2, LRP1, PCSK7, CNNM2, TRABD, TBC1D1, ITSN2, SLC38A7, GBA2, NCAPD3, TPRA1, CYTH4, PREX2, STX3, ATG14, ZBBX, TNS1, MUC2, LPCAT3, TRO, TMEM218, MYO18A, KMT2E, GGA3, MC5R, CX3CR1, PTRH2, ABCA13, PPFIA1, DHX15, NF1, PI4K2A, SPMIP3, GAPVD1, NRF1, ZYG11A, RAD52, PPP1R12B, TXLNG, SMAD5, SLC24A1, GPR171, MTNR1B, TCERG1, SYTL3, MTCL3, KRTAP9-8, CPNE7, PTPN12, INPP4A, KIAA0753, DGAT2L6, SUPT16H, ODAD1, PITPNM1, LDLR, NDUFV3, PPP1R3C, BAMBI, MED12L, FBXW10, PTPN13, CDCA7L, PDCD11, FNDC1, ITGB3, VPS13A, KRT38, SPTA1, SERBP1, ZNF44, ACSF2, CHD6, PHLDB3, RNF31, VCL, GGT7, PDZD2, GIMAP8, MAN2A1, SART3, CFAP77, CHAF1A, PCSK6, RHOBTB2, CDC42BPA, ARMC1, ST13, GMPPA, TBC1D10A, KLF15, JMJD1C, RAI1, GATAD2A, TACSTD2, TANGO2, THBS4, A2M, NFIC, LRTOMT, MUC4, LILRB2, SLC4A10, BYSL, SPAST, CATSPERD, TOMM70, FAM184A, CBLN3, HEATR5B, RERE, NLGN3, XRCC5, PIK3CG, ANKFY1, TMEM260, VWDE, DYNLT4, SBSN, CSNK1D, NAALAD2, DGKG, POGZ, DYNC2I1, ZFR2, PCDH7, TSC22D3, UBTF, NOBOX, ADARB1, FKBP6, OR1F1, LRP5, CASR, DDX50, MYH10, FSAF1, CD19, WASF3, USP35, TTC27, CIT, MIS18BP1, FCRL3, ZNF554, MYH6, LRP2, RSRC1, TMTC2, TTC7A, MUC6, SLITRK2, EIF4E3, ATP13A1, SASH1, KIF14, HCN2, DCLRE1C, LAMA1, IGF1R, CDH3, OR5D13, PLEKHG2, FRYL, ZNF407, SELENON, WDR25, UGP2, ATP9B, MOV10, GRAMD1C, GPR156, PSG5, MAP6D1, ADAM10, DHCR7, FERRY3, ARPC1B, MED16, SNX20, ADGB, NCAPH, MRPL48, ZNF468, RALGAPA2, RABEP1, BAG3, CCSER2, TTC21B, DYNC2H1, ACOX3, TTBK1, KMT2D, DCLRE1B, NEB, CDH23, OPLAH, MOGAT3, ZNF627, GFPT2, GSPT1, ENDOV, CCDC8, ERGIC3, NUP210, FBXL12, DISP1, SLC8A1, VPS53, CADPS, FLNB, RTN4RL1, KDM4A, SRM, WDR62, KIF21B, SPAG5, CPED1, ZNF692, NAA38, GARIN6, RAPGEF2, ZDHHC16, THOC2, CRTC1, SLFN12L, IRF2, EBF2, SDK1, MIB2, UBR2, PRAG1, MACF1, POLR2B, DLGAP3, INPP4B, DDX25, CSTF2, SIK1, CERS4, ADAM23, DRD1, MCPH1, SRSF9, RAB3GAP2, MAPK8, RRBP1, ZNF384, MYH7B, TXNL1, MBD5, POC5, USE1, KIF4A, NEK3, OLFM3, ENOX2, ITGAL, SNAP91, PTPN3, KIF6, DIAPH3, ST8SIA2, PBRM1, CHL1, GRK2, MSLN, NDC80, XRN1, SEMA3F, GNA14, BCLAF3, HDGFL2, CNTN1, ATP6V1D, P2RX7, MYPN, TM9SF4, PRKCB, BOC, ATRX, RMDN2, ZNF780B, PPP1R26, SH3GL1, SFN, CGN, HERC2, OR4C15, LRRTM3, ARL6IP4, ELOVL3, SLC7A4, SENP6, AR, SLAMF6, INTS15, NR1I2, EPHB1, SLC24A3, VIPAS39, IL7, EPHA7, TRIM5, CNTN5, SIGLEC9, OR6C6, SOAT1, KIAA0232, UBE2E2, SMG5, ROBO3, ARID3C, CPLANE1, ZCCHC24, BTK, ANO10, GUSB, VPS13B, POGK, ABL1, ABCG4, LBP, ALOX12, TRPS1, OR2M2, PHF8, DZANK1, SCIN, NAA40, TMEM174, SCNN1D, GTF3C5, AFDN, DOCK2, MYO1H, LONP1, NELL1, COL6A3, PENK, PIPOX, CLUH, FAT1, SHC2, ADGRL4, OTOP1, TMC1, SET, POLI, IFI44L, GLRX3, ITM2C, TSPAN7, CLVS2, MED13L, SERPINA5, MS4A15, KDM8, HS3ST6, TEX2, LRCH3, PPRC1, CAPN1, TSC2, ASIC3, PHF10, IGSF10, HNRNPK, USP47, STAG3, ZNF750, ATP13A3, TENM1, MYO7B, ZFYVE26, GGN, RABGEF1, PLCH1, HK2, PPP2R5A, SCOC, EP300, CELF2, TMX1, NAV3, KLHL21, SMC5, PTPRJ, ANKRD44, NMBR, SNED1, XIRP1, AGTPBP1, BCAM, CHD7, GPR82, FOXD1, SPICE1, MACC1, CEP83, WDR6, PRPS2, PRSS3, SCYL1, BAZ1A, TMCO4, BAZ2B, RPH3AL, STRN, WDR87, OR1A2, DDR1, ZNF320, TMEM214, ABTB2, TCP11, RAD17, KRT85, FAM20B, CCDC15, KDM5B, IL6R, DOCK10, GK5, C3orf52, PASK, STIP1, ZNF133, AOPEP, HDAC7, PRICKLE3, PPARD, GDF9, EBI3, PELP1, PRCP, OGN, SCN5A, CSRNP3, GRIK1, AMIGO2, ZDHHC11, COL11A1, COBLL1, ITPRID1, TGM7, IGFLR1, RSU1, SREBF2, CEP290, ZSWIM4, RHBDF2, S100G, NAA20, H1-8, SPATA20, MYCBP2, BCAR1, MKNK2, CENPW, IBTK, SYT4, PCCB, DHX30, SCN3A, VSX2, SMCR8, TELO2, ELL3, VCP, ZNF774, OR1J2, FGFR3, ZNF230, LRRC75B, CACNA1E, DPP4, RPS6, TESK2, CHN2, CRLF2, MRPL54, JCAD, HIP1R, ATP1A3, TMC5, CILK1, PIAS4, IARS1, SPTBN2, U2AF1, NCOA4, GART, MTERF1, LPA, SRCAP, COPG2, CYLD, DGKH, LCOR, LDB3, BTBD19, CAMK4, LAMA4, PLXNA4, RBM26, PIEZO1, VPS16, SACS, HROB, NCKAP1L, ARID3B, CERS2, EDNRB, PRPF40B, NACA, LARGE2, RB1CC1, MAGEL2, ALG6, CRIM1, PLEKHA7, MPEG1, INSYN2A, ALCAM, DOCK4, MADD, FAT4, ATP8B1, SAMD9L, NBEA, THAP9, MAP9, DCX, VPS35L, LMX1A, EDC3, MUSK, TGM3, DNMBP, BTNL9, CENPN, CYP7A1, SMTNL1, SPDL1, SRRM2, CHTOP, ZNF354A, SPTLC2, SHANK2, LRRC31, NT5E, IFT57, ARFGEF3, RILPL2, SEC24A, MX2, PHC3, TRAM1L1, SCAPER, PFKM, ANKRD34B, MYCBPAP, RGS7, ALKBH3, PDXDC1, NUP155, IFT172, FGL1, TBCK, NSD1, ZNF704, CLDN12, CSNK1G3, ESRP2, ALK, NLRP7, LTBP3, ZNF345, PTH1R, WWP2, KIFC2, DNAH12, CAVIN2, AK1, ZNF423, PCDHGA11, PBX2, XPNPEP2, TNRC6A, CDC42BPG, TCF12, DCAF12L1, ZP1, FAM184B, CWF19L2, ZC3H7B, SSX5, CFAP65, MEPCE, MAP4, G3BP1, DDC, DIP2B, SYNPO, ECM1, RALGAPB, SELP, NUDT16L1, ZW10, CLEC3A, APOA2, RIMBP2, ESYT1, TBC1D25, C14orf93, MAP1B, KCNT2, C11orf42, HPS6, ZNF780A, ALDH18A1, ARMH3, PCDHB13, COL12A1, LARP4B, RHBDL2, ANPEP, POP5, NUP93, KIF16B, RBM14, OR10Q1, CYRIA, CEACAM7, SRRM5, UBR4, ACTB, BRD2, PPP2R1B, TACC2, TDRD5, SLFN11, RNF6, UBE4B, DGKD, IGSF9B, MMP25, ANKRD26, OR6B2, NOG, UHRF1, CLHC1, DHX57, ASNSD1, ENTREP1, INSRR, SLC16A3, SPATA31D1, AGBL5, EIF3G, DCHS2, KIR2DS4, PRELP, STARD3, TYRP1, SLC43A2, HELZ2, ACTL7A, DOCK9, IQGAP2, SEMA3E, SBNO1, MOB3C, ARHGEF10L, LAMC2, USP8, ATOSA, PPP4R4, DSPP, PLOD1, DRC5, NFE2L1, BECN1, ADAM18, ZNF385D, MLIP, DHX37, GOLGB1, AFF4, HIVEP2, KANK1, KLK9, TUBB3, BCAR3, GLI2, C5, OR4M2, WWC2, TOP6BL, HAPSTR1, LSS, MRTFB, STARD8, ZNF830, DIP2C, SLC23A3, CNOT3, GCNT2, HACD4, PRKAR1B, CYP4F12, TENT5C, ARHGAP26, TTLL5, PKP4, LCT, SKA2, TNFRSF19, RMND1, PTPRU, FN1, HIPK1, ENPP6, MAPK9, VPS11, ARHGEF3, LZTR1, ABHD5, SLC39A5, GTF3C1, EPG5, KIF1A, BCL2L11, KLC2, TMEM39A, PRSS2, BIRC2, NFKBID, EXOC2, CSRNP2, PAFAH2, NEFH, KRABD2, UGT2B4, RNF20, CHST2, SCN9A, MICAL2, SHPRH, PRKCG, PAPOLA, JAKMIP1, DNAH5, MAP2, MUC16, PGAM5, C16orf82, PLEKHA4, FAM133B, ITGB1, SLC4A4, ANKRD55, SGTB, YIF1A, CPEB2, TUBB6, CAMSAP2, IPO4, SPAG9, BRD10, HHIPL2, ASCC3, ADAMTSL1, HAS2, PCNX3, POLR2A, PRAM1, ZNF526, SMPDL3B, MAPK8IP1, SALL4, AOC1, SH3RF3, CFTR, EIF4G1, WDR19, MPHOSPH9, TENM4, DNAH2, AHCYL2, ARHGAP21, CASTOR1, ALPK1, MAML3, POLG, ECT2, RECQL5, DNAH10, HID1, STARD9, SNRNP200, AAMP, CPM, NOM1, CRIP3, TRIP4, IZUMO1, ADSL, ZNF138, KLHL36, IAH1, SLC6A3, RNF40, TRIM9, FOXS1, TRAPPC10, SLC7A2, PLA2G12B, STEAP3, PLXND1, SLC45A2, MPG, AGPAT4, LAMA2, STAMBP, HMGCS2, SBNO2, ZBTB11, KL, ITGAM, TSSC4, PHOX2B, REEP2, CAPN15, ZDBF2, SELENBP1, DCANP1, CD200R1, IRAK2, PNPLA8, ERI2, PCOLCE2, SLC16A13, SLC9A5, NRIP1, PDS5A, TTN, NAT1, USH1C, ZNF469, MEF2D, EPB41L3, TNPO3, CDK14, SIN3A, CACNA1H

Column: 1701799_TableS4.xlsx-ASC_Trios-effectGene
Caption: http://advances.sciencemag.org/cgi/content/full/4/4/e1701799/DC1
Genes (109): SNTG1, WDR81, APH1A, SMARCA4, ZNF638, HECTD4, GRN, DHX57, FOXG1, SPON2, SBF1, SMCHD1, SF3B1, TEKT3, BIRC6, NUMA1, RELN, ARID1B, KRT34, MAP2K6, KDM4B, BRCA2, NLRP1, NCAN, FAT4, CD163L1, SLCO1B1, SYNE1, INTS1, CHD8, ANKRD17, ADGRL1, DENND5A, NDRG4, MAPK3, ANK2, ADCY3, MYO9B, AGO4, CCIN, NRXN1, AHNAK2, TTN, ADNP, MECOM, KDM5B, ZDBF2, SETD5, COL7A1, STXBP3, NAA15, PLXNA1, TRIO, CDON, CSNK1E, SRRM2, RAI1, MYT1L, FLNB, ZNF423, RUFY3, SIGLEC1, KMT2A, MUC2, MIA3, STXBP5, RP1L1, TGM1, SCN2A, CHD2, DYNC1H1, KMT2C, TRIM37, LRP5, RFX7, CACNA1I, MTCL1, VARS1, RASAL1, VIL1, ETV1, TEX15, SLC22A23, ABCA13, DNAH1, SLC34A1, SARM1, SYNGAP1, PBX1, LRRC14, TBR1, ZKSCAN5, DEAF1, MDC1, RANBP17, KMT5B, TTLL3, KLHL14, FAT1, KBTBD4, DPP3, MYO18B, WDFY3, ASXL3, DNMBP, UBR2, DYSF, LRRC43, RNF214

Column: 1701799_TableS4.xlsx-ASC_Case-control-effectGene
Caption: http://advances.sciencemag.org/cgi/content/full/4/4/e1701799/DC1
Genes (105): CTTNBP2, TTLL3, TBR1, BLTP2, BRSK2, SLC6A1, KMT5B, WDFY3, CAPN12, KDM6B, HDLBP, BIRC6, KDM4B, SLCO1B1, KDM5B, CSDE1, DYRK1A, KRT34, KMT2C, CERS4, PCOLCE, ATP1B1, GSDMC, GALNT18, PLA1A, MYH10, GGNBP2, NSD2, CSNK1E, SCN2A, PTPRM, SETBP1, APH1A, DYNLT2, IQGAP2, JADE2, BCL11A, GSE1, UBN2, ZNF559, RANBP17, NRXN1, TRIO, PPM1D, MYOC, TGM1, CCSER1, CUL3, MIB1, NAXD, AGAP2, UTP6, CACNA2D3, KDM3A, CDC42BPB, SMURF1, MYO9B, CHD8, LEO1, GRIN2B, DPP3, ZNF774, SHANK3, CD163L1, ETFB, MTMR12, PRPF39, SETD5, TCF3, SRPK2, VIL1, QRICH1, NCKAP1, EP400, STXBP5, NR3C2, NAA15, FCRL6, TAF4, CSTF2T, MYT1L, ASH1L, SPARCL1, SIX2, AXL, LRRC14, ASXL3, GABRB3, EMSY, POGZ, RELN, ANK2, JUP, ADNP, CACNA1D, DNAH10, BRWD1, PTEN, SYNGAP1, SLCO1B3, KIRREL3, SCARA3, KLC1, KATNAL2, ARID1B
